Paper: PMC10996262
Gene lists read by software from the paper's tables and supplementary files (Rummagene). Names were converted to human gene symbols, whatever the organism studied; row order is not kept.

Column: 12864_2024_10203_MOESM1_ESM.xlsx-Supp_Table_S4-Unnamed_2
Genes (49): ANLN, ATAD2, BIRC5, BLM, BRIP1, BUB1, CCNB2, CCNE2, CDC20, CDC45, CDC6, CDK1, CHAF1B, CKAP5, CLSPN, DSCC1, DTL, ECT2, EXO1, FEN1, HELLS, KIF11, KIF23, KIF2C, LBR, MCM2, MCM4, MCM5, MCM6, MSH2, NASP, NDC80, NEK2, NUF2, PCNA, POLA1, PRIM1, RAD51, RFC2, RPA2, SLBP, SMC4, TACC3, TOP2A, TTK, TUBB4B, UBR7, UNG, USP1
